Source: Rummagene, which extracts columns of genes from supplementary tables. Genes are given as human symbols even where the study used another organism, and not in the table's order.

Genes (7): TNFSF10, KLRK1, KLRD1, LAMP1, TIGIT, HAVCR2, CD69
Column: 12934_2021_Article_1605.nxml--Marker
Caption: T cells, PBMCs from healthy donors were freshly isolated and treated with 50 IU/mL rhIL-**2**  Effects of rhIL-2, rhIL-15 and IL-15/SuIL-15Rα-IgG4 Fc complexes on NK cell phenotypic markersCD69CD25CD94NKG2DNKp44CD107aIFN-γTRAIL4-1BBGranzyme BKi67Tim-3TIGIT

Paper: PMC8190845
